Paper: PMC10835213
Source: Rummagene, which extracts columns of genes from supplementary tables. Genes are given as human symbols even where the study used another organism, and not in the table's order.

Column: cir-23-0211_supplementary_table_2_suppst2.xlsx-Supplementary_Figure_2-Supplementary_Figure_2_Gene_modules_used_for_calculating_functional_signature_score
Genes (25): CCND2, CCNE1, CD44, CXCR4, E2F3, EDN1, EZH2, FGF18, FGFR1, FYN, HEY1, ITGAV, JAG1, JAG2, MMP9, NOTCH1, PDGFA, PTK2, SPP1, STC1, TNFAIP6, TYMP, VAV2, VCAN, VEGFA

Column: cir-23-0211_supplementary_table_2_suppst2.xlsx-Supplementary_Figure_2-Unnamed_1
Genes (96): ABCA7, ADIPOQ, AHSG, ALOX15, ANO6, APOA1, APOA2, APPL1, APPL2, ATG3, ATG5, AZU1, BCR, C2, C3, C4A, C4B, CALR, CAMK1D, CCL2, CD300A, CD300LF, CD36, CD47, CLEC7A, CNN2, COLEC10, COLEC11, CSK, CYBA, DNM2, DOCK2, DYSF, F2RL1, FCER1G, FCGR2B, FCN1, FCN2, FCN3, FER1L5, FGR, FPR2, GAS6, GATA2, HCK, HMGB1, IFNG, IL15, IL15RA, IL1B, IL2RB, IL2RG, ITGA2, ITGAV, LMAN2, LYAR, MBL2, MERTK, MFGE8, MYO18A, NCKAP1L, NOD2, OLFM4, PIP4P2, PLA2G5, PLCG2, PLSCR1, PRKCG, PRTN3, PTPRC, PTPRJ, PTX3, PYCARD, RAB27A, RAB31, RACK1, SCARB1, SFTPD, SIRPA, SIRPB1, SIRPG, SLC11A1, SNX3, SOD1, SPACA3, SPHK1, STAP1, SYK, SYT11, SYT7, TGM2, TLR2, TNF, TREM2, TUB, TULP1

Column: cir-23-0211_supplementary_table_2_suppst2.xlsx-Supplementary_Figure_2-Unnamed_3
Genes (6): GNLY, GZMA, GZMB, GZMH, NKG7, PRF1

Column: cir-23-0211_supplementary_table_2_suppst2.xlsx-Supplementary_Figure_2-Unnamed_4
Genes (10): CTLA4, ENTPD1, HAVCR2, ITGAE, LAG3, LAYN, PDCD1, TIGIT, TOX, TOX2

Column: cir-23-0211_supplementary_figure_3_supps3.pdf-0-Unnamed_2
Genes (8): C1QA, C1QB, C1QC, CCL3, CCL3L1, CCL4, CCL4L2, LY6E

Column: cir-23-0211_supplementary_figure_3_supps3.pdf-1-Unnamed_2
Genes (10): DNAJB1, HSP90AA1, HSPA6, HSPH1, IFI27, IFI6, IFITM3, ISG15, LY6E, MX1

Column: cir-23-0211_supplementary_figure_3_supps3.pdf-2-DMDM-3
Genes (13): ALDOA, CCL5, CD86, CTSA, ENO1, EPAS1, IFITM3, IL1A, LDHA, MIF, MMP14, TNF, VEGFA
